Paper: PMC13447761
Gene lists read by software from the paper's tables and supplementary files (Rummagene). Names were converted to human gene symbols, whatever the organism studied; row order is not kept.

Column: v1.xml-Table_1-Unnamed_0
Genes (6): CD163, GAPDH, IL10, IL6, MRC1, TREM2
